Gene lists read by software from the paper's tables and supplementary files (Rummagene). Names were converted to human gene symbols, whatever the organism studied; row order is not kept.

Genes (34): SSH2, IQGAP3, RALBP1, FLYWCH1, ST8SIA5, PWP1, NCOR2, ST3GAL4, NEDD4L, FCHSD2, UNCX, RAMP1, FAM53A, OLFML2B, ABLIM2, SLC45A4, CTSB, PMP22, KAZN, STT3A, MSANTD1, UNC93A, DNHD1, DROSHA, SEC11C, ITIH3, EXT1, HPS4, ALPL, CSNK1A1L, PLPP7, MTRF1L, TNFAIP2, GATB
Column: sgaf027.nxml-Table_2-Gene_name

Genes (33): R3HCC1, PWP1, CHRAC1, CTSB, UBALD2, SCARF2, NXPH2, LMAN2, DROSHA, LSP1, ZNF273, PSMD5, CPT1B, ANKRD13A, SLC12A9, DTX4, FZD7, HMGCR, RGS12, PLIN4, ARHGEF16, UPK3B, FRMD1, S100A16, CYP2E1, FAM53A, LEF1, GPR84, TM4SF1, LHX6, PDE6B, HOPX, DCDC2C
Column: sgaf027.nxml-Table_3-Gene_Name

Genes (14): RASGRP3, CTSB, ADGRG5, SCN10A, DPEP1, SOX8, EMC2, PAK2, APCDD1L, PFKFB3, NMNAT3, GABARAPL1, PIK3CD, MTR
Column: sgaf027.nxml-Table_4-Gene

Genes (13): AGO2, MEGF8, PKIA, H1-8, ADRB2, ACVR1C, ZNF273, GDF7, VAMP2, NR3C2, HSPA6, RETREG1, FREM1
Column: sgaf027.nxml-Table_5-Gene

Genes (84): NEDD4L, NDUFAF7, GPM6A, ZNF273, BRDT, ADTRP, FGFR2, DNTTIP2, NRXN3, ADGRG5, KLHDC7A, DPEP1, DROSHA, CABP1, ABHD17A, STK24, LRP11, RIN3, NMU, TGFBI, SPACA3, NDUFS6, MRGPRE, CYP2W1, PDLIM5, PIK3CD, CTSB, CHLSN, IER5, FAM180A, ATG9B, APCDD1L, CNPY1, SCN10A, UBALD2, GABARAPL1, COLEC11, PITRM1, CEP295NL, PAK2, ZFAND2A, CSNK1A1L, RBFOX3, LSP1, MCF2L, SOX8, INSYN2A, MYORG, NMNAT3, CCK, EMC2, RASGRP3, ZNF735, APC2, MTR, EPHX1, NMI, CAPN2, LSM6, RSPH10B2, SMO, TTN, TEKTL1, SUN1, MELTF, CMTM6, KATNB1, OXER1, TMEM151B, HPD, SSUH2, PFKFB3, TECPR1, KCNJ5, KLHL29, CENPO, NYNRIN, GLB1, FHIP2A, EXT1, DENND3, RGS12, DRC5, GPER1
Column: supplementary_materials_sgaf027.docx-0-Gene

Genes (68): HTR2A, OLFM1, DPF1, C2orf81, MGAT5, ACVR1C, ZBTB16, RETREG1, ADGRB2, MMP17, RAB40C, S100A16, SLC24A2, SUN1, H1-8, HSPA6, ADRB2, CTNNBIP1, VAMP2, KLHDC4, GNAS, PCDHB4, PCDHB11, TAF6, NR3C2, CACNA1D, KBTBD7, GATA3, ZMYND11, GDF7, THNSL2, TMEM60, RNF32, ALKBH7, GPR84, GGACT, SERPINE2, AGO2, SPTBN2, GJA3, ORAI3, BCL2A1, NOM1, BCL11B, RTL10, OBI1, PCDHA11, SLC25A25, NPEPL1, IRF5, MEGF8, CENPS-CORT, FFAR2, ANKRD13D, LSP1, CLDN9, S100A14, SYTL3, FAM163A, PCDHB6, ZSWIM9, SSTR3, FREM1, PLBD2, PKIA, FZD1, ZNF273, EPHA2
Column: supplementary_materials_sgaf027.docx-1-Gene

Paper: PMC12667615
